Source: Rummagene, which extracts columns of genes from supplementary tables. Genes are given as human symbols even where the study used another organism, and not in the table's order.

Genes (13): BACH1, FOXA1, GATA1, IRF2, MAZ, NF1, ONECUT1, RUNX1, RUNX2, SOX2, SOX6, TCF3, TCF4
Column: 13073_2014_Article_122.nxml--Unnamed_0
Caption: involved in different cellular processes, including many with known roles during erythropoiesis (Additional file **1**)  Enrichment of transcription factor binding sites (TFBS) near differentially methylated CpGsTFBS enriched near CpGs hypomethylated in fetal erythroblastsSOX2TCF3REST-NRSFSOX6GATA1MAZTCF4FOXA1HNF6TCFL2TFBS enriched near CpGs hypomethylated in adult erythroblastsNF1IRF2TLX/NR2E1NF1-halfsiteISREBACH1RUNX1RUNX2NRF2c-JUN

Genes (6): CD34, GYPA, HBB, HBG2, KLF1, TFRC
Column: 13073_2014_122_MOESM1_ESM.docx-0-Target

Genes (171): ABCA2, ABCC1, ACCS, ACOT11, ACSL1, ACSM3, ADGRG7, AGFG1, AK3, AKR1C3, AMPD2, ANGPTL2, APCDD1, APOBEC3A, ARHGAP45, ASIC3, BCL2L11, BTBD3, BTN3A2, C20orf141, C5orf24, CALHM6, CCN5, CD163, CD302, CD36, CD55, CD69, CDK2AP1, CETP, CLEC2B, CLIC2, CLIP4, CMTM2, CNDP2, COL20A1, CRHBP, CRIPTO, CST7, DAPP1, DDO, DEFA4, DHRS9, DNAJA4, E2F5, EIF4G1, EP400, EPGN, EVC2, FGFBP2, FHL1, FHL2, FKBP11, FRG2C, FZD6, GBP3, GBP4, GCNT2, GIMAP2, GLIPR1L2, GNAT3, GPR135, HBB, HBD, HBG2, HIVEP2, HOXB6, HPS4, HTR3D, IDH2, IDO1, IFI44L, IFNL4, IL1RN, IQSEC2, JARID2, KCNAB3, KIF12, KRTAP5-1, LAMA5, LBH, LCN6, LIME1, LRRC70, LSM5, LTB4R, LYZ, MACROH2A1, MAMDC2, MANBA, MARVELD2, MBNL2, MCF2L, MGLL, MGP, MYCT1, MYO18A, NFIC, NOD1, OCIAD2, OGFOD3, OR4N5, OXT, P2RY12, PBX3, PCDHGC4, PDE1A, PFKFB3, PFKP, PHACTR4, PHYHD1, PIK3CB, PIP4K2A, PIP5K1B, PKD2L2, PLCH1, PLXND1, PTGER2, PTK6, RAB3IP, RAET1E, REC8, RETREG3, REXO2, RFTN1, RHAG, RNASE12, RNF212, RREB1, RSAD2, RTKN, RTP4, RYBP, SALL4, SCAI, SCARB2, SCOC, SELENOP, SELL, SH3BP2, SKAP1, SLC10A5, SLC12A9, SLC14A1, SLC22A8, SLC23A2, SLC9A9, SMAD3, SNAP23, SORBS1, TBC1D16, TCAF1, TCN1, TEKTL1, TLR3, TMEM140, TMEM187, TMIGD1, TNFRSF19, TNS3, TPM4, TRIP6, TSTD1, TTC22, TTLL3, TUBG2, UGT2A3, VIP, VWF, ZBTB20, ZSCAN26
Column: 13073_2014_122_MOESM3_ESM.xls-Supplementary_Table_S3-Unnamed_7

Genes (1496): ABCA4, ABCA5, ABCA8, ABCB6, ABCG2, ABHD15, ABHD16A, ABHD3, ABHD4, ABRACL, ABTB2, ABTB3, ACACB, ACADS, ACAP1, ACAP2, ACAP3, ACKR3, ACRBP, ACSF2, ACSL1, ACTN3, ACTRT3, ACVR1B, ACVRL1, ACY3, ADAM11, ADAM32, ADAMTS6, ADAMTS7, ADAMTSL2, ADAP1, ADCK2, ADCY3, ADCY4, ADCY7, ADCY9, ADGRE1, ADGRG7, ADHFE1, ADORA2A, ADORA2B, ADPRH, AEN, AFF3, AGAP2, AGBL2, AGMAT, AGPAT3, AGPAT4, AHDC1, AHNAK, AHRR, AIFM2, AK3, AK7, AKAP8L, AKIRIN2, AKNA, AKR1C3, ALDH3B1, ALDOA, ALKBH5, ALOX5, ALPK3, ALPP, ALS2CL, ALX4, AMBRA1, AMIGO1, AMOTL1, ANGPTL5, ANKRD11, ANKS1A, ANOS1, ANXA3, ANXA4, AOPEP, AP2A2, APCDD1, APOL6, APOLD1, AQP11, AQP12B, ARAP2, ARAP3, ARFGEF1, ARHGAP20, ARHGAP22, ARHGAP45, ARHGDIA, ARHGEF10, ARHGEF28, ARHGEF3, ARHGEF6, ARID3A, ARIH2, ARL15, ARL4C, ARL9, ARMC7, ARMH3, ARNT2, ARPC1B, ARPP21, ARSJ, ASAP1, ASCL2, ASCL4, ASIP, ASPHD2, ATAD3C, ATAD5, ATF3, ATG16L2, ATG2A, ATG4D, ATIC, ATL3, ATOH8, ATOX1, ATP10A, ATP10D, ATP1A3, ATP5ME, ATP6V0A2, ATP6V0D1, ATP8A2, ATP8B1, ATP8B4, AVP, AVPR2, AXIN2, AZU1, B3GALT4, B3GLCT, B3GNT3, B3GNT7, B4GALNT1, B4GALNT3, B4GALT1, BAHCC1, BAMBI, BBS2, BCAT1, BCL10, BCL2L10, BCL2L15, BCL9, BCO1, BEST4, BGLAP, BHLHE40, BICC1, BICDL1, BIRC2, BLTP2, BLVRA, BMP2, BMPR1B, BNC2, BNIP2, BOC, BOP1, BORCS6, BPIFB2, BSCL2, BTBD18, BTG2, BTN3A2, C17orf75, C1QTNF7, C1orf174, C20orf141, C2CD2, C3AR1, CA9, CABCOCO1, CABLES1, CABP7, CACHD1, CACNB3, CACNG4, CALHM6, CAMLG, CAMTA1, CAPN1, CAPZB, CARD11, CARD19, CARMIL1, CARMIL2, CASC3, CASP4, CAVIN1, CAVIN2, CBFA2T3, CBR1, CBX7, CCDC102A, CCDC102B, CCDC134, CCDC150, CCDC170, CCDC33, CCDC57, CCDC6, CCDC88C, CCDC92, CCDC97, CCDC9B, CCL26, CCL28, CCN5, CCNI2, CCNJL, CCR7, CD274, CD2AP, CD300LB, CD302, CD40LG, CD5, CD80, CD81, CDC42BPG, CDC42EP1, CDH23, CDH4, CDH6, CDK14, CDK19, CDK2AP1, CDX1, CEL, CELSR1, CETP, CFAP20, CFAP299, CFAP36, CFAP45, CFAP46, CFDP1, CHCT1, CHD1L, CHD4, CHD5, CHID1, CHMP4C, CHRD, CHRM3, CHRNA2, CHRNA6, CHRNE, CHST11, CHST12, CHST13, CHST3, CHST6, CLEC12B, CLEC14A, CLEC2B, CLEC3B, CLIC6, CLINT1, CLIP4, CLK4, CLMB, CLMN, CLN8, CLNK, CMC1, CMC2, CMTM2, CNGB1, CNNM4, CNOT10, CNP, CNTNAP1, CNTNAP2, COA8, COG3, COL16A1, COL20A1, COL23A1, COL24A1, COL9A3, COLEC12, COMMD1, COMMD3, CPAP, CPE, CPEB1, CPEB3, CPLANE2, CPLX2, CPOX, CPQ, CRACDL, CRADD, CRAMP1, CRB2, CREBL2, CRHBP, CRIM1, CRIP2, CRLF1, CRLF3, CROCC, CRYBG3, CRYL1, CSF2RB, CST7, CTSF, CUL1, CUX2, CXCL8, CXXC5, CYP7B1, DAB2, DAB2IP, DAP, DAPK2, DAPP1, DARS1, DCAF5, DCLK3, DCTN2, DDAH2, DEDD2, DEFA4, DEFB132, DEGS2, DENND3, DEXI, DGAT2L6, DHRS3, DHX58, DHX8, DLD, DLL1, DMRT1, DMTN, DNAAF5, DNAH1, DNAI2, DNAJC11, DNAJC5, DNAJC5B, DNASE2, DOC2A, DOCK6, DOK1, DPP10, DPYD, DRAXIN, DSG2, DST, DTX4, DUSP5, DVL3, DYNLT3, EAF1, EBF1, EBF2, EBF4, ECEL1, ECHDC2, EDN2, EEIG1, EFCAB12, EFCC1, EFEMP2, EFHC2, EFHD2, EFNB2, EGLN1, EHBP1L1, EHD1, EIF1, EIF2AK4, EIF4G3, ELFN1, ELOA, ELOVL2, ELOVL5, ELP3, EMC3, EMID1, EMILIN2, EML2, EMP2, ENO2, ENOX1, ENTPD7, EOGT, EP400, EPAS1, ERC2, EREG, ERI3, ERICH1, ERRFI1, ESD, ESPN, ESR1, ETS2, EVPLL, EXD3, EXOC2, EXOC3L2, EXOSC2, EXOSC7, F2RL1, FAH, FAM124A, FAM163A, FAM168A, FAM171A2, FAM181B, FAM241A, FAM43A, FAM53B, FAM78B, FAM89A, FANCE, FAR2, FARP2, FAT3, FBN1, FBXL14, FBXL18, FBXO36, FDFT1, FER, FGD5, FGF17, FGF2, FGF20, FGFBP2, FGR, FHAD1, FHL2, FITM1, FLRT2, FLT3, FMN1, FMNL2, FOS, FOXE3, FOXI2, FOXJ2, FOXJ3, FOXK1, FOXO1, FPR2, FRG2C, FRMD6, FRMD8, FRY, FRYL, FSIP1, FSTL3, FSTL4, FTH1, FUCA2, FUZ, FZD1, G2E3, GAL3ST1, GAL3ST3, GAL3ST4, GALNT10, GALNT2, GALT, GANC, GARNL3, GATA2, GATA5, GATAD2B, GBP4, GCFC2, GCLM, GCNT2, GDF3, GFOD1, GGA2, GGH, GGT7, GIMAP2, GINS1, GIPR, GLI2, GLI4, GLIPR1L1, GLIPR1L2, GLIS3, GLS, GLTP, GLUD1, GMDS, GNA12, GNAI2, GNAT3, GNG12, GNG7, GNMT, GNPNAT1, GNPTG, GOLGA7B, GP5, GPBP1L1, GPR132, GPR135, GPR176, GPR3, GPR62, GPS2, GPSM3, GRAMD2A, GRB10, GRB14, GRIK4, GRK2, GRK5, GRM4, GRTP1, GSAP, GTPBP1, GUCY1B1, GUCY2D, GUSB, GYG1, H2AC14, H2BC5, H3-3B, H3C6, HAUS6, HBB, HBD, HBG2, HCRTR2, HDAC2, HDAC4, HDC, HECA, HECW1, HELB, HEXIM2, HEYL, HHIP, HIVEP2, HK2, HLA-DMA, HLA-DMB, HLA-DOA, HLA-DPA1, HLA-DPB1, HLA-DRA, HLA-E, HLA-G, HLCS, HLF, HMGA2, HNRNPUL1, HOXA2, HOXA4, HOXA6, HOXA7, HOXA9, HOXB7, HPCAL4, HPS3, HRCT1, HS3ST3A1, HSBP1L1, HSD11B1, HSD17B11, HSF5, HSPA1B, HSPA2, HSPG2, HTR2C, HYI, IBTK, ICAM5, IDH2, IFI35, IFI44L, IFIT1, IFIT2, IFIT5, IFT172, IFT70A, IGDCC3, IGF1R, IGF2BP3, IGFN1, IGLON5, IGSF9B, IL12A, IL16, IL17D, IL17REL, IL18, IL1B, IL20RB, IL21R, IL3, IL36R, IL7, IL9, ILDR1, IMPA2, INO80, INPP5A, IPO11, IPO8, IPO9, IQGAP2, IRAG2, IRF8, IRS2, ISCA1, ITGA2, ITGA2B, ITGA9, ITGB3, ITGB5, ITGB7, ITLN1, ITM2B, ITPKA, ITPKB, ITPKC, ITPR3, JADE2, JAK3, JAM3, JARID2, JAZF1, JMJD6, JOSD1, KALRN, KANK2, KANSL1L, KAT2B, KAT6B, KATNAL2, KATNB1, KCNA3, KCNA6, KCNA7, KCNAB3, KCNE3, KCNH3, KCNH8, KCNJ5, KCNJ8, KCNK5, KCNMB2, KCTD12, KCTD13, KCTD18, KCTD2, KCTD5, KDM5B, KGD4, KIAA0513, KIAA0753, KIF12, KIF14, KIF21A, KIF21B, KIF5A, KIF5B, KLB, KLF12, KLF5, KLF9, KLHDC1, KLHDC7B, KLHDC8A, KLHL21, KLHL29, KLHL42, KLHL6, KLRG2, KRCC1, KRT1, KRT2, KRT7, KRT8, KRT81, KRT84, KRTAP5-11, KY, LAG3, LAMA5, LAMC3, LAMTOR4, LCN6, LDLRAD3, LEFTY2, LGI3, LIAT1, LIMD1, LIME1, LINGO3, LMNB2, LMO4, LMTK3, LMX1B, LOC728743, LONRF2, LPAR5, LPIN1, LRFN1, LRP1, LRP11, LRP2, LRP5, LRRC2, LRRC41, LRRFIP1, LRRK1, LRRN4, LSM12, LSM2, LSP1, LTC4S, LY6G5C, LY75, LYPD6, LZTS2, MACROD1, MAD2L2, MAFK, MALL, MAMDC2, MAML2, MAML3, MAN1A1, MAN1C1, MANBA, MAP1B, MAP3K1, MAP3K14, MAP3K6, MAP3K7CL, MAP3K8, MAP4K3, MAP6D1, MAP7D1, MAPK10, MAPK8IP1, MAPRE2, MAS1L, MAST1, MBOAT1, MCF2L, MCM3, MCM6, MCOLN2, ME1, MEAF6, MECOM, MED10, MED20, MEF2C, MEGF11, MEGF6, MEGF9, MELK, MERTK, MESP1, METRNL, METTL14, METTL21C, MGAT5B, MGP, MIDN, MIGA2, MLLT3, MLNR, MLXIP, MMEL1, MMGT1, MMP14, MOB3A, MOB3C, MPP2, MPPE1, MRC2, MRGPRE, MRPL16, MRPL44, MRPS27, MRTFA, MRTFB, MSI2, MSRB2, MTCH2, MTFMT, MTHFD1L, MTHFR, MTSS1, MTSS2, MTURN, MUC2, MVB12B, MX2, MXD1, MYADM, MYCT1, MYLK3, MYLK4, MYO10, MYO1D, MYO5C, MYOM2, N4BP3, NAALADL1, NACC2, NAPA, NAPB, NAV1, NAV2, NBEA, NCKAP1L, NCOA2, NDFIP1, NDST1, NDUFA5, NDUFC1, NDUFS4, NDUFS5, NEDD4, NEIL3, NEK7, NEURL1B, NEURL3, NFE2L3, NFIA, NFIC, NFIX, NFKBIA, NFKBID, NFKBIZ, NHERF1, NHLRC4, NHSL3, NIBAN1, NICN1, NINJ2, NIPSNAP2, NIPSNAP3B, NKAPL, NKX2-3, NLK, NLRC5, NME3, NME4, NMI, NMNAT1, NNMT, NOD1, NOD2, NODAL, NOTCH1, NOTCH4, NPL, NPLOC4, NPPC, NR2F6, NR5A1, NRBP2, NTAN1, NTF3, NTN1, NTS, NUAK2, NUB1, NUBPL, NUCB2, NUDT19, NUMA1, NWD1, NXPH4, OAF, OPN3, OR51E2, OSBPL10, OSM, OTOP3, OTUD7A, OXCT1, OXT, P2RX7, PA2G4, PABPC4L, PACS1, PALS1, PAQR3, PAQR8, PARD3, PARP10, PARP12, PARP14, PARP4, PATJ, PATL2, PBX1, PBX2, PCBD2, PCDH7, PCF11, PCGF3, PCMTD1, PCNX2, PDE4DIP, PDE7B, PDGFC, PDGFRB, PDGFRL, PDRG1, PDXP, PDZD2, PEAR1, PEBP4, PELI2, PEX11G, PEX5L, PFKFB3, PFKP, PGAP1, PGLYRP2, PGM1, PGPEP1, PHACTR1, PHETA2, PHGDH, PHLDB3, PIK3CA, PIK3R1, PIK3R2, PIM2, PIMREG, PIP4K2A, PIP5K1B, PIP5K1C, PITPNA, PITPNM2, PKD2L2, PLAAT4, PLCB2, PLCD4, PLCH1, PLCH2, PLD2, PLD6, PLEKHA8, PLEKHG1, PLEKHG3, PLEKHG7, PLEKHH3, PLLP, PLP2, PLS3, PLSCR2, PLXDC2, PLXND1, PMF1, PMM1, PNMA8B, PNMT, POLK, POU3F1, PPARGC1B, PPFIBP2, PPM1H, PPP1CC, PPP1R10, PPP1R26, PPP1R3E, PPP2R2A, PPP2R5A, PPP2R5E, PPP3CC, PPP6R1, PRAG1, PREX1, PRICKLE2, PRIM2, PRKCA, PRKCE, PRKCH, PRKCQ, PRKD1, PRKG2, PRLHR, PRPH2, PRR16, PRR7, PRTFDC1, PRUNE1, PSD2, PTGDS, PTGER2, PTGER4, PTGR3, PTGS2, PTK6, PTPN14, PTPN6, PTPN7, PTPRE, PTTG1IP, PURA, PXDC1, PXT1, PYCR2, PYY, QNG1, R3HDM2, R3HDM4, RAB32, RAB36, RAB6B, RAB7A, RAB8B, RABGAP1L, RAI1, RALGDS, RAMAC, RAMP1, RAPGEF1, RAPGEF4, RAPGEFL1, RARA, RASA3, RASGEF1A, RASGEF1B, RBM33, RBM43, RBM47, RC3H1, RCAN2, RCOR1, RCSD1, REM2, REP15, REV3L, REXO2, RFTN1, RFX1, RGL1, RGS10, RGS14, RGS16, RGS17, RHAG, RHBDL3, RHEB, RIMKLB, RIN1, RIN3, RIPK4, RIPOR1, RNASE7, RNASET2, RNF111, RNF112, RNF144A, RNF208, RNF220, ROR1, ROR2, RPA2, RPH3AL, RPL35, RPS19, RPS26, RPS6KA1, RPS6KB2, RRAGD, RSAD2, RSBN1, RSBN1L, RTKN, RTN4RL2, RTP4, RUNX1, RXRA, RYBP, S100A6, S100A9, S1PR4, SALL4, SAMD13, SARM1, SBF2, SCAMP2, SCARA5, SCARB2, SCHIP1, SCNN1A, SDCBP2, SEL1L3, SELENOM, SEMA3C, SEMA4B, SEMA4F, SEMA5B, SERINC5, SERPINB1, SERPINB6, SERPINB9, SETD5, SFRP5, SFXN3, SFXN5, SGK1, SGK3, SH2B2, SH2D4A, SH2D7, SH3BP4, SH3PXD2A, SH3PXD2B, SH3RF3, SH3TC2, SHANK1, SHANK2, SHANK3, SHFL, SHQ1, SHROOM2, SIDT1, SIK3, SIX2, SIX4, SIX5, SKI, SKIDA1, SLAMF1, SLC10A5, SLC12A7, SLC12A9, SLC17A5, SLC19A2, SLC20A2, SLC22A5, SLC22A8, SLC25A12, SLC25A17, SLC25A22, SLC25A24, SLC25A25, SLC25A29, SLC25A30, SLC25A33, SLC25A42, SLC26A1, SLC27A3, SLC2A5, SLC35D2, SLC35E3, SLC35F3, SLC38A11, SLC41A1, SLC43A2, SLC45A1, SLC47A1, SLC4A1, SLC52A3, SLC7A1, SLC7A8, SLC9A3, SLC9A7, SLC9A9, SLFN13, SLMAP, SMAD3, SMIM3, SMPD3, SNAP47, SNED1, SNRNP48, SNRPF, SNX10, SNX25, SNX29, SNX30, SOBP, SOCS2, SORL1, SOX10, SOX13, SOX18, SP2, SPAG5, SPATA33, SPATS1, SPDEF, SPEG, SPHK2, SPIDR, SPINK2, SPMIP4, SPNS2, SPPL3, SPRYD3, SPSB1, SPTB, SPTBN5, SRGN, SRRM3, SSBP2, SSH3, SSRP1, ST3GAL6, ST6GALNAC2, STAG1, STAMBPL1, STARD13, STARD9, STAT5B, STBD1, STIM1, STK10, STK32C, STK40, STMN4, STN1, STOML1, STXBP6, SUN2, SVIL, SWSAP1, SYDE1, SYNDIG1, SYNGR2, SYNJ2, SYNPO, SYT2, SYT8, TAB2, TAB3, TAC3, TAF1B, TAFA2, TAGLN2, TANGO6, TAP1, TAPT1, TBC1D10A, TBC1D16, TBC1D20, TBC1D32, TBC1D9, TBK1, TBL1XR1, TBX2, TCAF1, TCF21, TCN1, TDRP, TECR, TEF, TEKTL1, TENM2, TENT4A, TENT5A, TESPA1, TEX2, TEX26, TFPI2, TG, TGFBR3, THBS2, THEM4, THEM5, TIAM2, TICAM1, TIMP2, TLCD5, TLE1, TLL2, TLR1, TLR3, TM4SF18, TMC8, TMCO4, TMCO6, TMED10, TMEFF2, TMEM131, TMEM132E, TMEM140, TMEM14A, TMEM163, TMEM184A, TMEM220, TMEM266, TMEM37, TMEM39A, TMEM40, TMEM43, TMEM45B, TMEM62, TMEM63A, TMIGD1, TMLHE, TMOD3, TMPRSS12, TMPRSS9, TMTC2, TNFRSF19, TNFRSF8, TNFSF4, TNRC18, TNS1, TNS3, TNXB, TOLLIP, TOP1MT, TOX, TP73, TPBG, TPCN2, TPM4, TPPP, TPRG1, TPST1, TRABD, TRABD2A, TRADD, TRAK1, TRAK2, TRAPPC3, TRERF1, TRIL, TRIM22, TRIM27, TRIM46, TRIM47, TRIM56, TRIM68, TRIM71, TRIM8, TRIP10, TRIP4, TRIP6, TRMO, TRPS1, TRPV2, TRRAP, TSC22D2, TSKU, TSPAN1, TSPAN13, TTBK2, TTC12, TTC22, TTC24, TTC29, TTC33, TTC39A, TTLL11, TTLL3, TTLL7, TTLL8, TTPA, TUBA1B, TUBGCP6, TXNRD1, TXNRD2, UBA7, UBE2E2, UBE4A, UBL3, UBN2, UBR3, UBR4, UBTF, UCKL1, UCN, ULK4, UNC119B, UQCC2, URAD, USF3, USP2, USP24, USP38, USP44, UST, UTP11, UTRN, UVRAG, VAMP3, VAMP4, VAMP5, VARS1, VAT1L, VENTX, VILL, VOPP1, VPS52, VWA7, VWF, WBP2NL, WDR45B, WDR90, WIF1, WNK1, WNK2, WNT10A, WNT3A, WNT6, WNT9A, WWOX, XXYLT1, XYLB, XYLT1, YBEY, YBX1, YJEFN3, YWHAG, ZAP70, ZBED4, ZBED8, ZBTB38, ZBTB39, ZBTB46, ZBTB47, ZBTB7A, ZBTB7B, ZC3H12A, ZC3H12D, ZC3H18, ZC3H3, ZC3H4, ZC3H7A, ZC3HAV1, ZDHHC1, ZDHHC18, ZFAND3, ZFP36L1, ZFPM1, ZFYVE21, ZFYVE28, ZG16B, ZGLP1, ZGRF1, ZHX2, ZMIZ1, ZMYM1, ZNF177, ZNF20, ZNF25, ZNF26, ZNF267, ZNF300, ZNF318, ZNF362, ZNF385D, ZNF395, ZNF503, ZNF516, ZNF518B, ZNF536, ZNF592, ZNF598, ZNF609, ZNF618, ZNF625, ZNF668, ZNF697, ZNF710, ZNF785, ZNF787, ZNF800, ZNF827, ZNF839, ZNF875, ZNRF1, ZNRF2, ZNRF3, ZPLD1, ZSCAN12, ZSCAN16, ZSWIM5, ZYG11B, ZZZ3
Column: 13073_2014_122_MOESM2_ESM.xls-Supplementary_Table_S2-Unnamed_6

Paper: PMC4298057
